Paper: PMC8895239
Gene lists read by software from the paper's tables and supplementary files (Rummagene). Names were converted to human gene symbols, whatever the organism studied; row order is not kept.

Column: fphys-13-706003.nxml--HDAC
Caption: this role of HDACs in skeletal muscle—and in other cells to a lesser extent (**Table 2**)  HDACs regulate the production of myokinesHDACsHDAC1HDAC2, HDAC3HDAC4HDAC5SIRT1SIRT6
Genes (5): HDAC1, HDAC4, HDAC5, SIRT1, SIRT6
